Source: Rummagene, which extracts columns of genes from supplementary tables. Genes are given as human symbols even where the study used another organism, and not in the table's order.

Genes (239): POU2F1 HOXD13 DBX1 LHX1 POU3F4 HOXA11 HOXC11 PROX1 ARX NKX1-1 HOXA2 ZHX1 HNF1A HOXC10 PRRX1 NKX2-3 HOXD3 VAX1 GSC2 CUX1 MNX1 NANOG TLX3 GSC TSHZ1 IRX2 LBX1 PBX1 DRGX SIX2 IRX3 VENTX ZHX3 LMX1A PAX3 HOXA13 PAX2 HOXA6 HOXB9 OTP MSX2 CERS3 ZHX2 HOXC5 MEIS2 SATB1 TSHZ2 PBX4 DLX3 ZFHX2 PAX6 DBX2 ISX DUXB LHX4 PITX1 DLX6 BARX1 HESX1 LHX5 SHOX2 HOXC6 PROP1 PAX7 TGIF2LY SIX1 MEIS3 ZEB1 EVX1 PBX2 ARGFX TLX1 PHOX2A ALX1 ADNP POU5F1 NOBOX RAX2 PITX3 HOXB8 BSX IRX5 MIXL1 VSX1 HOXA5 HMBOX1 PAX8 POU6F2 CERS2 ZEB2 OTX2 HOXC8 TPRX2 HOXA3 SHOX ONECUT3 PROX2 GSX1 NOTO BARHL1 POU1F1 CERS4 SIX4 RHOXF1 HOMEZ LHX9 SIX6 LMX1B HOXD1 ISL2 CERS6 NKX2-4 PITX2 MEIS1 TLX2 EN1 POU5F2 TPRX1 POU2F2 VSX2 BARHL2 EMX1 POU3F3 HOXB1 PAX5 HOXA10 PAX4 DPRX HOXA7 CUX2 HLX HMX2 DUXA ALX4 SEBOX CDX2 PKNOX2 ISL1 OTX1 HOXC9 GBX2 NKX1-2 DLX5 POU2F3 POU3F2 HOXA9 IRX6 ALX3 NKX2-6 PBX3 HNF1B HOXB13 TGIF2 HOXB4 POU3F1 NKX3-2 POU6F1 CERS5 PKNOX1 HOPX HOXA1 HMX1 PHOX2B MKX NKX2-2 EN2 RAX MSX1 NKX3-1 HOXB6 DUX4 LHX6 RHOXF2 TGIF1 HMX3 UNCX LEUTX CDX4 DLX4 HOXB3 GBX1 NKX2-1 HOXD4 HOXB2 POU4F2 RHOXF2B ONECUT1 EMX2 NKX2-5 IRX1 TGIF2LX NANOGNB ZFHX4 ESX1 HOXD10 CRX PDX1 HOXD8 NKX2-8 VAX2 MEOX1 HOXA4 HOXB7 POU4F3 ANHX HOXD12 TSHZ3 HOXB5 LHX3 NKX6-3 NKX6-2 HOXC13 SIX3 NKX6-1 LHX2 CDX1 HOXD11 HOXD9 DLX1 LHX8 HHEX HDX SATB2 DLX2 BARX2 HOXC12 IRX4 HOXC4 LBX2 EVX2 SIX5 GSX2 ADNP2 ONECUT2 POU4F1 MEOX2 DMBX1 PRRX2 ZFHX3
Column: 12861_2016_140_MOESM3_ESM.xlsx-Raw_FPKM_values_-_HUMAN-Gene_Name; 12861_2016_140_MOESM3_ESM.xlsx-Normalised_FPKM_values_-_HUMAN-Gene_Name

Genes (20): ADNP2 CUX1 CERS2 CERS4 ZHX2 PBX3 PRRX1 ADNP TGIF2 TSHZ3 ZEB1 MEIS2 CERS6 MEIS1 SIX5 TSHZ2 PBX1 ZEB2 PKNOX1 TSHZ1
Column: 12861_2016_140_MOESM5_ESM.xlsx-Table_S3-Gene_s

Genes (32): ARX DLX1 POU6F1 RAX2 ZFHX4 MEIS3 SATB2 DLX2 PRRX2 BARHL2 RAX LHX6 TLX3 PROX1 POU6F2 PKNOX2 POU3F2 LHX5 EN1 VSX1 LHX2 VSX2 GSX2 POU3F3 NKX6-2 EN2 CRX SIX3 PAX6 LHX1 CUX2 UNCX
Column: 12861_2016_140_MOESM5_ESM.xlsx-Table_S4-Gene_s

Genes (7): HLX PBX2 PAX5 PBX4 POU2F2 VENTX SATB1
Column: 12861_2016_140_MOESM5_ESM.xlsx-Table_S5-Gene_s

Genes (52): RHOXF1 HOXA7 OTX1 CERS5 MIXL1 ESX1 EMX1 NOBOX TPRX2 RHOXF2B SIX4 MSX2 LHX4 POU5F2 NANOG ISL2 PAX3 DUXB OTX2 NANOGNB ARGFX TPRX1 POU2F1 LEUTX ALX1 HOXC13 HOXD1 HHEX DPRX POU4F1 RHOXF2 PITX2 ISL1 DLX6 HMBOX1 ZHX3 HESX1 TGIF2LY TGIF1 GBX1 DUXA GBX2 LHX8 ZHX1 TGIF2LX HNF1A GSC ZFHX3 ZFHX2 ANHX MEOX2 POU5F1
Column: 12861_2016_140_MOESM5_ESM.xlsx-Table_S6-Gene_s

Genes (77): SHOX2 HOXD4 IRX5 PAX8 CERS3 HOXB6 SIX2 BARX1 HOXD11 DRGX HOXB8 EMX2 ISX HOXD9 HOXB13 HOXA6 IRX1 IRX6 NKX6-1 HOXA3 HOXB5 NKX3-1 ONECUT3 ALX3 PHOX2A DLX5 POU3F1 NKX6-3 HOXA9 ONECUT1 CDX2 HOXC10 TLX1 MKX IRX2 POU2F3 HOXD8 LBX2 HOXA2 HOXA4 HOXC8 NKX2-5 HOXC4 HOXB3 HOXB4 HOXD13 MEOX1 IRX4 HOXA10 NKX2-3 ONECUT2 HOXB2 HOXB7 ALX4 LMX1B CDX1 LHX9 HDX BARX2 HOXA5 LBX1 SIX1 HOXC6 MNX1 HOXD3 IRX3 HNF1B HOXD10 PHOX2B HOXA11 DLX3 PAX2 PITX1 PITX3 HOXC9 HOXA13 HOXC5
Column: 12861_2016_140_MOESM5_ESM.xlsx-Table_S7-Gene_s

Genes (34): HOXB1 LHX3 DBX1 DBX2 SHOX LMX1A NKX1-2 NOTO PAX7 DUX4 OTP HMX2 NKX2-4 NKX2-6 CDX4 PROX2 TLX2 NKX1-1 HOXD12 HOXC12 POU1F1 PROP1 POU4F3 GSX1 SEBOX HMX3 EVX2 PAX4 NKX2-8 HOXC11 BSX VAX1 DMBX1 GSC2
Column: 12861_2016_140_MOESM5_ESM.xlsx-Table_S8-Gene

Paper: PMC5094009
